Paper: PMC6529171
Source: Rummagene, which extracts columns of genes from supplementary tables. Genes are given as human symbols even where the study used another organism, and not in the table's order.

Column: gnl-13-342.nxml--CSC_marker
Caption: was not statistically significant (4.0 months vs 5.5 months, respectively; hazard ratio [HR], 1.97) (**Table 2**)  Progression-Free Survival According to Cancer Stem Cell Marker ExpressionEpCAMCD13CD24CD44CD90CD133CK8SALL4ALDH1A1AlbuminAFP
Genes (9): AFP ALDH1A1 ANPEP CD24 CD44 KRT8 PROM1 SALL4 THY1
